Paper: PMC6743779 (part 1 of 3)
Source: Rummagene, which extracts columns of genes from supplementary tables. Genes are given as human symbols even where the study used another organism, and not in the table's order.

Column: pcbi.1007348.s008.xlsx-All_Cluster_Identities-A
Caption: terms. Full lists of the proteins in each cluster are available as part of **S1 Data**  Full lists of the proteins in each cluster.(XLSX)  Click here for additional data file
Genes (1565): ABCA1, ABCB1, ABHD12B, ABHD15, ABHD3, ABTB2, ACP1, ACRBP, ACSF2, ACSS2, ACYP2, ADAMTS17, ADAMTS5, ADAR, ADAT3, ADNP, ADPRS, AFF3, AHDC1, AK6, AKAP8, AKR1E2, ALG8, ALKBH5, ALPK3, ALX1, ALYREF, AMIGO1, ANAPC11, ANAPC2, ANGPTL4, ANKRD11, ANKRD12, ANKRD13D, ANKS3, ANLN, ANP32A, ANP32B, ANP32D, ANP32E, ANXA11, AP5Z1, APEX1, APLF, ARB2A, ARGLU1, ARHGAP23, ARHGAP36, ARHGEF10, ARID1A, ARID1B, ARID2, ARID3B, ARID4A, ARID5A, ARK2N, ARL2, ARMCX5, ARPC3, ASPN, ASPSCR1, ATAD2, ATAD2B, ATF2, ATF3, ATF7, ATF7IP, ATN1, ATP6V1C1, ATP6V1E1, ATRIP, ATXN7L3B, AUP1, AURKA, AUTS2, BACC1, BACH1, BAG5, BANP, BAZ2A, BBOF1, BBX, BCL3, BCL7A, BCL7B, BCL7C, BCL9L, BCLAF1, BCLAF3, BDNF, BEGAIN, BICRA, BICRAL, BIVM, BIVM-ERCC5, BLM, BLTP3A, BMF, BOC, BOD1L1, BPNT1, BPNT2, BRD2, BRD4, BRD8, BRD9, BRIP1, BRME1, BRSK1, BRWD3, BTG1, BUB1, BUB3, BUD13, C11orf24, C11orf68, C1orf174, C1orf226, C1orf52, C2CD2L, C3orf62, C5orf24, C9orf78, CAD, CADM4, CALHM3, CAMK4, CAPG, CAPN13, CARS2, CASP2, CASP3, CBLL1, CBLN3, CBX1, CBX3, CBX5, CCAR1, CCAR2, CCDC117, CCDC141, CCDC152, CCDC171, CCDC175, CCDC22, CCDC82, CCDC85C, CCDC88C, CCDC91, CCM2L, CCNDBP1, CCNG1, CCNL2, CCNT1, CCNT2, CD2BP2, CD33, CD79B, CDC26, CDC40, CDC45, CDC5L, CDC73, CDK11A, CDK11B, CDK12, CDK13, CDK17, CDK19, CDK2, CDK6, CDK9, CDKN1B, CDKN1C, CDKN2C, CDR2, CEBPB, CEBPE, CEBPG, CECR2, CELF1, CELF2, CELF3, CENPP, CENPQ, CEP126, CERS3, CFAP410, CFDP1, CGRRF1, CHAF1B, CHAMP1, CHCT1, CHD1L, CHD3, CHD4, CHD7, CHEK1, CHEK2, CHID1, CHM, CHMP7, CHPF2, CHTF18, CHTF8, CHTOP, CHUK, CITED2, CLEC16A, CLOCK, CLSPN, CMPK1, CMTM1, CMTR1, CNOT11, CNP, CNTD1, COG6, COMMD9, COPS6, CORO7-PAM16, CPD, CPEB3, CPLANE2, CPSF6, CPSF7, CRACD, CRAMP1, CREB1, CREB5, CREBBP, CRISPLD2, CRTC1, CRTC2, CSE1L, CSNK1E, CSTA, CSTF1, CSTF2, CT45A1, CT45A10, CT45A2, CT45A3, CT45A5, CT45A6, CT45A7, CT45A8, CT45A9, CTBP1, CTCF, CTDSPL2, CTNNBL1, CTPS2, CUL4A, CUL4B, CWC15, CWC25, CWC27, CWF19L1, CX3CR1, CYRIB, CYSRT1, DACH1, DALRD3, DAP3, DAZAP1, DBR1, DCAF4, DCLRE1A, DCLRE1B, DCP2, DCPH1, DCPS, DCUN1D5, DDA1, DDB2, DDI2, DDIT3, DDX1, DDX17, DDX39A, DDX39B, DDX42, DDX46, DDX5, DDX52, DEF8, DEK, DELE1, DENND2B, DGKE, DHPS, DHRS1, DHRS12, DHRS7B, DHX15, DHX16, DHX9, DIDO1, DLL3, DLX5, DMAC2L, DNAJC17, DNAJC25, DNAJC8, DNAJC9, DNAL4, DNMT3A, DNMT3B, DNPH1, DPF2, DPPA2, DPY30, DR1, DRICH1, DTL, DTX3L, DUSP22, DUT, DVL2, EAPP, ECD, ECT2, EED, EEF1AKMT3, EEPD1, EFNB2, EGR1, EGR3, EHF, EIF2B4, EIF4A3, ELAVL1, ELF2, ELFN2, ELK3, ELK4, ELMOD3, ELOA, ENPP2, ENTPD8, EOGT, EP300, EPG5, EPHB6, ERCC5, ERCC6L2, ERH, ERMP1, ESRP2, ESRRA, ESS2, ETAA1, ETS1, ETV3, ETV5, EVC, EWSR1, EXO1, EXOC6, EZH2, EZHIP, FAM13B, FAM219B, FAM222A, FAM227A, FAM50A, FAM9B, FANCE, FBXL6, FBXO2, FBXO44, FBXO5, FBXO8, FBXW10, FBXW10B, FCHO1, FEM1B, FEM1C, FEN1, FGGY, FHIP2B, FIP1L1, FKBP5, FKBPL, FNBP4, FNDC11, FNDC3B, FOS, FOSL1, FOSL2, FOXA1, FOXC1, FOXD4, FOXD4L1, FOXD4L3, FOXD4L4, FOXD4L5, FOXD4L6, FOXJ2, FOXK1, FOXK2, FOXL2, FOXP1, FOXP2, FOXP3, FOXP4, FRMD8, FRS3, FSIP1, FUBP1, FUBP3, FUS, FZD10, FZD7, GABPA, GAL3ST4, GALNT16, GAR1, GARRE1, GATA2, GATA3, GATA6, GATAD1, GATAD2A, GATAD2B, GBX2, GCC2, GCH1, GCOM1, GINS1, GINS4, GIPC2, GJB4, GLI1, GLIS3, GLYR1, GMFB, GMFG, GMNN, GMPPA, GNAS, GON7, GOSR2, GOT1, GP6, GPATCH1, GPATCH11, GPATCH3, GPC5, GPKOW, GPRC5B, GPRIN2, GPS2, GRHL1, GRHL2, GRK3, GSTZ1, GTF2A1, GTF2A2, GTF2B, GTF2E2, GTF2F1, GTF2F2, GTF2I, GTF2IRD2, GTF2IRD2B, GTF3C4, GTF3C5, GTF3C6, GXYLT2, H1-0, H1-10, H1-2, H1-5, H2AC21, H2AC8, H2AX, H2AZ1, H2BC10, H2BC11, H2BC12, H2BC12L, H2BC13, H2BC14, H2BC15, H2BC17, H2BC18, H2BC21, H2BC26, H2BC3, H2BC4, H2BC5, H2BC6, H2BC7, H2BC8, H2BC9, H3-3A, H3-3B, H3-4, H4C16, HAND2, HBP1, HDAC1, HDAC2, HDAC6, HDAC9, HDGF, HDIP1, HELLS, HELQ, HEXIM1, HEXIM2, HHIP, HIPK1, HIPK2, HIRIP3, HIVEP3, HJURP, HLA-DPB1, HLX, HMG20A, HMGB1, HMGB2, HMGB3, HMGN1, HMGN2, HMGN4, HMGN5, HNF1A, HNF1B, HNF4A, HNRNPA0, HNRNPA1, HNRNPA2B1, HNRNPA3, HNRNPAB, HNRNPC, HNRNPD, HNRNPDL, HNRNPF, HNRNPH1, HNRNPH2, HNRNPK, HNRNPL, HNRNPLL, HNRNPM, HNRNPR, HNRNPU, HNRNPUL1, HNRNPUL2, HOXA10, HOXA9, HOXB13, HOXB2, HOXB9, HSD17B6, HSF1, HTATSF1, HYPK, IBTK, ID3, IER5, IGDCC4, IGSF3, IK, IKZF4, IKZF5, IL18, ILF2, ILF3, ILKAP, IMPA2, ING1, ING2, INIP, INKA1, INO80E, INTS6, INTS8, INTS9, IQCE, IRF2, IRF2BP2, IRF2BPL, ISG20L2, ISL1, ISY1, ISY1-RAB43, IWS1, JAK2, JMJD1C, JMJD6, JPH1, JUN, JUNB, JUND, KAT6B, KATNIP, KCND1, KCTD11, KDM3B, KDM5A, KDM7A, KHDC4, KHDRBS1, KHDRBS3, KHSRP, KIAA0040, KIAA0513, KIAA0586, KIAA1191, KIAA1217, KIAA1549L, KIF20A, KIF22, KIF23, KIF3B, KIF4A, KIF4B, KLF3, KLF4, KLHDC9, KLHL25, KLK6, KMT2A, KMT2B, KMT5C, KREMEN1, KRTAP25-1, L1CAM, L3MBTL2, LAMTOR2, LCORL, LDLRAD1, LEF1, LENG8, LEO1, LGALSL, LGR6, LIFR, LIG3, LIMK2, LIN28A, LIN9, LMBRD2, LMO4, LMTK2, LOC102724594, LONRF3, LRRC10B, LRRC17, LRRC20, LRRC61, LRRN4CL, LSR, LTBP2, LTO1, LUC7L, LUC7L3, LY6G5C, MACROH2A1, MACROH2A2, MAMDC2, MAN1C1, MAP2K3, MAP7D2, MAPK12, MAPKAPK3, MAX, MBD1, MBNL1, MCC, MCM2, MCM3, MCM4, MCM5, MCM6, MCM9, MCMBP, MCPH1, MCRS1, MDC1, MDFI, MDM4, ME1, MECOM, MECP2, MED12, MED13, MED15, MED18, MED21, MED25, MED27, MED28, MED30, MED4, MED6, MEF2A, MEF2C, MEF2D, MEIS2, MEIS3, MEPCE, METTL1, METTL14, METTL17, METTL21A, MFAP3, MFSD11, MFSD6, MFSD8, MIDEAS, MIER1, MINDY2, MKRN1, MKX, MLLT1, MLLT10, MLLT3, MLLT6, MON2, MORF4L2, MORN3, MPHOSPH8, MRE11, MRFAP1, MRPL34, MRPL58, MRPS30, MRTFB, MSH6, MSL1, MTA1, MTA2, MTA3, MTF2, MTNAP1, MX1, MXD1, MYC, MYCBP2, MYCT1, MYEF2, MYEOV, MYOD1, MYPOP, MYRF, N4BP2L1, N4BP2L2, NAB1, NACC1, NANS, NAP1L5, NASP, NAT9, NAV2, NCAPH2, NCBP3, NCOA5, NCOA6, NCOR2, NEIL1, NEK11, NELFA, NELFB, NELFE, NEMF, NEXMIF, NFAT5, NFATC2, NFE2, NFIA, NFIB, NFIX, NFRKB, NFYA, NFYB, NGFR, NICN1, NIPAL3, NKAP, NMD3, NOL4L, NONO, NOSIP, NOTCH2, NPAS1, NPAS3, NPIPA1, NPIPA2, NPIPA3, NPIPA5, NPIPA7, NPIPA8, NPIPB11, NPIPB12, NPIPB13, NPIPB15, NPIPB2, NPIPB4, NPIPB5, NPIPB6, NPIPB7, NPIPB8, NPIPB9, NPM1, NR1H4, NR1I2, NR2C1, NR2C2, NR2F1, NR4A2, NRDC, NRF1, NSD2, NSRP1, NSUN2, NUAK2, NUCKS1, NUDT15, NUFIP1, NUMA1, NUP188, NUP50, NUP54, NUP88, NUSAP1, NXF1, NXF3, NYAP2, OBI1, ODAD3, ODR4, OGFOD1, OGFOD2, OGFR, OLIG2, OPHN1, ORAI3, ORC1, ORC2, ORC3, ORC5, ORC6, OSBPL11, OSBPL7, OSGIN1, OTUD1, PABIR2, PACRGL, PAF1, PAK1IP1, PALM, PAM16, PAPOLA, PAPOLG, PARN, PARP1, PARP2, PARPBP, PAX6, PAXIP1, PAXX, PBRM1, PBX1, PBX2, PBX3, PCGF2, PCGF3, PCIF1, PCNA, PCNP, PCOLCE2, PCP4, PCP4L1, PCTP, PDE1C, PDE7B, PDGFRA, PDK2, PDS5A, PDS5B, PDZK1, PEG3, PELI1, PELI2, PEX39, PGAM2, PGBD1, PGC, PHACTR3, PHAF1, PHC1, PHF10, PHF12, PHF20, PHF23, PHF3, PHF6, PHF8, PHIP, PHOX2A, PHOX2B, PIANP, PIGG, PIGL, PIM2, PIN1, PIP4K2B, PIP5K1B, PIP5K1C, PJA1, PLAGL2, PLCB4, PLEKHG4B, PLPPR1, PLPPR2, PLRG1, PLXNA1, PM20D2, PNMA8A, POC5, POGK, POGZ, POLA1, POLD2, POLD3, POLDIP3, POLH, POLR2A, POLR2B, POLR2M, POLR3A, POLR3E, POLR3H, POR, POSTN, POU2F1, POU4F3, PP2D1, PPARGC1A, PPDPF, PPHLN1, PPID, PPIL2, PPIL4, PPM1G, PPME1, PPP1R14A, PPP1R8, PPP4R1, PPP4R2, PPP4R3A, PPP4R3B, PPRC1, PQBP1, PRAG1, PRAMEF12, PRCC, PRDM10, PRDM2, PRKAG2, PRKDC, PRMT1, PRMT5, PROSER1, PRP4K, PRPF19, PRPF3, PRPF39, PRPF4, PRPF40A, PRPF6, PRPF8, PRRT4, PRTFDC1, PSD, PSIP1, PSMC3, PSMC4, PSME3, PSPC1, PTBP1, PTBP3, PTF1A, PTPA, PTPDC1, PTPN2, PTPN22, PTPN4, PTRHD1, PVALB, PVR, PWWP2A, PWWP2B, PYGO2, PYURF, QKI, QRICH1, QSER1, R3HCC1L, RACGAP1, RAD1, RAD17, RAD21, RAD54L2, RAD9A, RAI1, RALGAPB, RALY, RAMAC, RAN, RANBP3, RANBP3L, RARB, RARG, RAVER1, RAVER2, RBAK, RBBP4, RBBP8, RBFOX1, RBFOX2, RBL2, RBM10, RBM12, RBM14, RBM15B, RBM17, RBM22, RBM26, RBM3, RBM33, RBM38, RBM39, RBM42, RBM45, RBM5, RBM6, RBM7, RBM8A, RBMX, RBMXL1, RBPJ, RBX1, RCAN3, RCC1, RCOR1, RCOR3, RCSD1, REC8, RECQL, RECQL5, RERGL, RETREG3, REXO1, RFC1, RFC2, RFC4, RFESD, RFX1, RFX3, RFX7, RGS14, RGS3, RIMOC1, RING1, RIPOR3, RNF141, RNF168, RNF2, RNF20, RNF220, RNF26, RNF38, RNF40, RNF44, RNMT, RPA1, RPA2, RPAP1, RPP25, RPS6KA2, RPS6KA3, RPS6KB1, RRAGC, RSF1, RSRC1, RSRC2, RTCB, RTF1, RTF2, RTL4, RTL5, RTL6, RTRAF, RUFY2, RUNX1, RUNX1T1, RUNX2, RUNX3, RYBP, S100PBP, SAAL1, SAFB, SAFB2, SAMD10, SAMD11, SAMD14, SAMD15, SAMHD1, SARNP, SART1, SASH1, SBF2, SBNO1, SCAF11, SCAF4, SCAF8, SCAND3, SCARF2, SCRN2, SCRT2, SEC14L6, SEC23A, SECISBP2L, SELENOK, SEMA6C, SENP1, SEPHS1, SEPHS2, SEPTIN3, SERTAD1, SERTAD2, SET, SETD1A, SETD4, SETD5, SETD9, SETSIP, SF1, SF3A1, SF3A2, SF3A3, SF3B1, SF3B2, SF3B4, SF3B6, SFMBT1, SFPQ, SGCE, SGSM2, SGTA, SH3BGRL2, SH3GLB2, SHOC2, SHOX, SIK3, SIM2, SIPA1L3, SIRT1, SIX4, SIX6, SKAP1, SKIL, SLC13A5, SLC31A2, SLC38A9, SLC3A2, SLC4A1AP, SLC4A3, SLC7A6OS, SLITRK5, SLTM, SLX1A, SLX1B, SMAD3, SMAD6, SMARCA1, SMARCA2, SMARCA4, SMARCA5, SMARCAD1, SMARCAL1, SMARCB1, SMARCC1, SMARCC2, SMARCD1, SMARCE1, SMC1B, SMC3, SMC6, SMCHD1, SMCR8, SMTN, SNAPC5, SNRNP200, SNRPB, SNRPB2, SNRPC, SNRPD3, SNW1, SOD1, SORBS2, SOX10, SOX15, SOX4, SOX6, SOX8, SOX9, SP1, SP100, SP2, SP4, SPAG7, SPANXA1, SPANXA2, SPANXB1, SPANXC, SPANXD, SPATA20, SPCS2, SPEN, SPIDR, SPIN1, SPIN3, SPIRE2, SRA1, SREK1, SRF, SRGAP1, SRRM1, SRRT, SRSF1, SRSF10, SRSF11, SRSF3, SRSF6, ST7, STAG1, STAU2, STX12, STX5, STXBP1, STYXL2, SUB1, SUFU, SUGP1, SUPT16H, SUPT5H, SUSD1, SVBP, SYCP2L, SYDE1, SYF2, SYNCRIP, SYNJ1, SYT8, SYTL4, SYVN1, TADA2B, TAF1, TAF11, TAF13, TAF15, TAF4, TAF5, TAF6, TAF7, TAOK2, TAP2, TARBP1, TARBP2, TARDBP, TAS2R42, TASL, TATDN2, TATDN3, TBC1D12, TBC1D22B, TBK1, TBL1XR1, TBX19, TBX3, TCEA1, TCEA3, TCEAL8, TCEAL9, TCEANC2, TCERG1, TCF12, TCFL5, TCP11L2, TDP1, TDRD3, TEAD1, TENT4A, TEPSIN, TERF2IP, TESK2, TET2, TEX2, TEX261, TFAP2B, TFAP2C, TFCP2, TFE3, TFIP11, TFPT, TGIF1, TGIF2LX, THAP12, THAP3, THAP4, THBD, THEM6, THOC1, THRAP3, THRSP, THSD4, TIAM2, TICRR, TIGD6, TIMELESS, TIMM21, TKT, TLE5, TLK1, TMEM150A, TMEM215, TMEM39A, TMEM69, TMTC1, TNIK, TNKS, TNNC1, TNNC2, TNNI1, TNPO1, TNRC18, TOB1, TOGARAM1, TOP1, TOP2A, TOP2B, TOPBP1, TP53, TP63, TPBG, TPRG1, TPX2, TRA2B, TRANK1, TRERF1, TRIB2, TRIM25, TRIM28, TRIM33, TRIM35, TRIM66, TRIM68, TRIP4, TRMT10B, TRMT2A, TRMT5, TRPS1, TSHZ1, TSHZ3, TSLIG2, TSLIG3B, TSNAX, TSPAN2, TSPAN9, TSSC4, TTC33, TTC39C, TTC5, TTF1, TULP3, TXNRD1, TXNRD3, U2AF1, U2AF2, U2SURP, UBA1, UBA2, UBE3B, UBE4A, UBL4A, UBP1, UBR1, UBR4, UBR7, UBXN1, UBXN7, UCHL5, UNC93B1, UPF1, UPP1, UPP2, UQCC5, USF1, USP1, USP11, USP22, USP28, USP42, USP53, VCF1, VEZF1, VEZT, VPS33A, VRK1, VRTN, VWA3B, WASHC4, WBP11, WDHD1, WDR13, WDR4, WDR41, WDR5, WDR81, WIZ, WRNIP1, WSCD2, WT1, WTAP, WWTR1, XPC, XPO1, XPO5, XPOT, XRCC1, XRCC4, XRCC5, XRCC6, YAF2, YBEY, YDJC, YEATS4, YLPM1, YTHDC1, YTHDC2, YY1, ZBED4, ZBTB11, ZBTB2, ZBTB22, ZBTB33, ZBTB34, ZBTB43, ZBTB44, ZBTB7A, ZC2HC1C, ZC3H11A, ZC3H11B, ZC3H14, ZC3H18, ZC3H4, ZDHHC8, ZFAND3, ZFC3H1, ZFHX4, ZFP14, ZFP37, ZFP91, ZFR, ZFR2, ZIC4, ZKSCAN1, ZKSCAN3, ZKSCAN4, ZKSCAN8, ZMAT2, ZMAT5, ZMIZ2, ZMYM2, ZMYM3, ZMYM4, ZMYM6, ZMYND11, ZMYND8, ZNF121, ZNF133, ZNF134, ZNF148, ZNF155, ZNF174, ZNF205, ZNF207, ZNF217, ZNF233, ZNF24, ZNF250, ZNF280A, ZNF296, ZNF3, ZNF317, ZNF322, ZNF326, ZNF333, ZNF350, ZNF354B, ZNF367, ZNF384, ZNF41, ZNF419, ZNF420, ZNF443, ZNF444, ZNF462, ZNF470, ZNF473, ZNF512B, ZNF521, ZNF540, ZNF544, ZNF554, ZNF559, ZNF565, ZNF570, ZNF575, ZNF576, ZNF579, ZNF589, ZNF608, ZNF609, ZNF614, ZNF618, ZNF621, ZNF655, ZNF667, ZNF670, ZNF680, ZNF701, ZNF707, ZNF709, ZNF711, ZNF717, ZNF74, ZNF740, ZNF75A, ZNF75D, ZNF773, ZNF776, ZNF782, ZNF787, ZNF792, ZNF799, ZNF821, ZNF84, ZNF875, ZNF92, ZNHIT6, ZPLD1, ZRANB2, ZSCAN16, ZSCAN18, ZSCAN20, ZSCAN29, ZSCAN30, ZSCAN31

Column: pcbi.1007348.s008.xlsx-All_Cluster_Identities-A1
Caption: terms. Full lists of the proteins in each cluster are available as part of **S1 Data**  Full lists of the proteins in each cluster.(XLSX)  Click here for additional data file
Genes (124): ACYP2, ALPK3, ANAPC2, ARID3B, ATN1, BICRA, C1orf226, CALHM3, CAPG, CCNT1, CELF1, CPSF6, CSTF1, DBR1, DCP2, DDB2, DENND2B, DHX16, DHX9, DNMT3A, DPY30, EEF1AKMT3, EWSR1, FOXK1, FRS3, GAR1, GATA3, GATA6, GATAD2A, GINS1, GPRIN2, GTF2I, H2AC8, H2AX, H3-3B, HDAC1, HDAC2, HDAC9, HDGF, HLA-DPB1, HMGN2, HNF1A, HNF4A, HNRNPA0, HNRNPA2B1, HNRNPA3, HNRNPAB, HNRNPC, HNRNPK, HNRNPL, HNRNPM, HNRNPR, HNRNPU, HNRNPUL1, IBTK, JUN, KHDRBS1, KHSRP, LEO1, LOC102724594, MCM4, MYCT1, MYOD1, NASP, NONO, NUMA1, NUP50, ODAD3, OSBPL11, PDS5A, PDS5B, PLEKHG4B, POLR2A, POU4F3, PPM1G, PPP1R14A, PPRC1, PRKDC, PSIP1, PSPC1, PTBP1, QKI, QRICH1, RALY, RAMAC, RAVER1, RBM12, RBMX, RBMXL1, RNF40, RPA2, RPS6KB1, SAFB, SAFB2, SAMD15, SBNO1, SCAF11, SCAF4, SCAF8, SFPQ, SMARCA1, SMARCC1, SMARCC2, SNRNP200, SOX15, SRSF1, SUB1, SYCP2L, TAF15, TFAP2B, THAP3, TOB1, TRA2B, TRIM28, U2AF1, WDR81, WIZ, XRCC6, ZBTB7A, ZFHX4, ZKSCAN3, ZNF280A, ZNF333, ZNF655

Column: pcbi.1007348.s008.xlsx-All_Cluster_Identities-A2
Caption: terms. Full lists of the proteins in each cluster are available as part of **S1 Data**  Full lists of the proteins in each cluster.(XLSX)  Click here for additional data file
Genes (104): ADAR, ALYREF, BAZ2A, BCL9L, BCLAF1, BMF, BRD4, C1orf52, CCAR2, CD2BP2, CDC40, CHEK2, CWC25, DDX17, DDX42, DDX5, DDX52, DHX15, DR1, GP6, GTF2B, GTF3C6, HAND2, HBP1, HELQ, HIRIP3, HMGB3, HNF1B, HNRNPUL2, HOXA9, IK, IKZF4, IRF2BPL, JMJD6, JUND, LGALSL, LIN28A, LRRC10B, LRRN4CL, LUC7L, LUC7L3, MED30, N4BP2L2, NEIL1, NELFE, NOSIP, NUCKS1, NXF1, PCTP, PEG3, PGC, PLRG1, POLR3E, PPP1R8, PPP4R2, PRCC, PRPF19, PRPF3, PRPF4, RAN, RARG, RBM17, RBPJ, RSF1, RSRC1, SARNP, SEPHS2, SF3A1, SF3A2, SF3A3, SF3B2, SF3B4, SF3B6, SNRPB, SNRPC, SPIDR, SREK1, SRRT, SUPT5H, SUSD1, TCEA3, TCERG1, TCF12, TDRD3, THRAP3, TIMM21, TOP1, TSLIG2, USP22, WBP11, XRCC5, YDJC, ZFP91, ZNF207, ZNF41, ZNF420, ZNF444, ZNF473, ZNF565, ZNF576, ZNF579, ZNF709, ZRANB2, ZSCAN18

Column: pcbi.1007348.s008.xlsx-All_Cluster_Identities-A3
Caption: terms. Full lists of the proteins in each cluster are available as part of **S1 Data**  Full lists of the proteins in each cluster.(XLSX)  Click here for additional data file
Genes (86): ANGPTL4, AP5Z1, ARID4A, BCLAF3, BDNF, BPNT1, BRD2, C3orf62, CBLL1, CCDC85C, CHTOP, COG6, CREBBP, CYSRT1, DCLRE1A, DDX39A, DDX39B, DDX46, DNPH1, EEPD1, EPG5, FNBP4, HDAC6, HNRNPF, HSD17B6, INTS8, KIF22, LDLRAD1, MAMDC2, MAPK12, MCPH1, MED18, MFSD11, NR1H4, NR4A2, NUFIP1, PEX39, PHACTR3, POLDIP3, PRP4K, PRPF40A, PWWP2B, RALGAPB, RBM26, RBM6, RBM8A, RCAN3, RSRC2, S100PBP, SAMD11, SART1, SETD1A, SETD4, SETD9, SF3B1, SLC4A1AP, SRGAP1, SRRM1, SYF2, TADA2B, TARBP1, TAS2R42, TBC1D12, TCP11L2, TEPSIN, THOC1, TLE5, TRIM66, U2AF2, U2SURP, UBE3B, UBE4A, UCHL5, USP42, VEZF1, WSCD2, ZC2HC1C, ZC3H11A, ZC3H11B, ZC3H14, ZC3H18, ZFP14, ZFR2, ZNF217, ZNF233, ZNF621

Column: pcbi.1007348.s008.xlsx-All_Cluster_Identities-B
Caption: terms. Full lists of the proteins in each cluster are available as part of **S1 Data**  Full lists of the proteins in each cluster.(XLSX)  Click here for additional data file
Genes (763): AAGAB, AAMDC, ABCA3, ABCB4, ABCC5, ABCC9, ABRACL, ACBD6, ACTL6A, ADD2, ADK, ADRM1, AKR1B1, ALDH1B1, ANAPC7, ANKMY1, ANKRD23, ANKRD36, ANKRD36B, ANKRD36C, ANKRD42, ANKS1A, ANKS1B, ANKZF1, APAF1, APIP, APOL2, APOL6, APOLD1, APRT, ARHGAP10, ARHGAP17, ARHGAP22, ARHGAP27, ARHGAP29, ARHGEF26, ARL14EP, ARL4A, ARMC8, ASH2L, ATF5, ATG4B, ATOX1, ATP8B4, ATXN1, ATXN7, BAG1, BAG6, BANF1, BANK1, BARX1, BAZ2B, BCOR, BCORL1, BCR, BEND6, BEX4, BICDL1, BLVRB, BRCA2, BRCC3, BRD7, BRI3BP, BRMS1L, BROX, BTF3L4, BTRC, BUD31, C10orf67, C11orf58, C11orf96, C15orf40, C16orf46, C17orf100, C19orf33, C1orf116, C1orf21, C1orf35, C8orf76, C9orf152, C9orf40, CABIN1, CABYR, CACTIN, CAND1, CAPN10, CAPZB, CARD8, CASK, CASZ1, CCDC106, CCDC18, CCDC88B, CCDC97, CCDC9B, CCNA2, CCNC, CCNG2, CCNH, CCSER2, CDC123, CDCA2, CDCA4, CDH26, CDK4, CDK5, CENPE, CEP70, CERKL, CERS6, CGN, CHAF1A, CHCHD1, CHRM1, CIAO1, CIAO2B, CIB1, CKAP4, CLBA1, CLDND1, CMIP, CNBP, CNDP2, CNOT2, CNTLN, COASY, COG3, COPRS, COPS7A, COPS8, COQ7, COX6B2, CPNE3, CPNE4, CRIP1, CRKL, CRTC3, CRY2, CRYBG3, CRYL1, CRYZL1, CUEDC2, CWC22, CWF19L2, CYP24A1, DAAM2, DBNDD2, DCAF11, DCAF8, DCTD, DCUN1D3, DDI2, DEAF1, DEF6, DENND1B, DEPDC1B, DGKZ, DHX8, DIP2C, DIS3, DLX4, DMAP1, DNAAF5, DNAH17, DNAJB1, DNAJB4, DNAJB5, DNAJC7, DNMT1, DNTT, DOCK10, DOCK8, DONSON, DSE, DST, DUSP10, DUSP14, DUSP3, DUSP6, DYNLL1, DYNLL2, DYRK2, DZIP1, ECSIT, EDRF1, EEF1E1, EFS, EFTUD2, EIF4EBP1, ELMOD1, ENDOD1, EPB41L4A, EPC2, EPHA2, ERAP1, ERCC6L, ERF, ERG, ERI3, ETNK1, EXO5, EXOC6B, EXTL2, FAM111B, FAM120B, FAM124A, FAM131B, FAM13C, FAM89A, FANCD2, FARSB, FAS, FAXC, FBRSL1, FBXL18, FBXO32, FBXO38, FBXO46, FBXO7, FDPS, FLYWCH1, FMN2, FOXN3, FOXO1, FOXS1, FXYD6, GABPB2, GADD45B, GAREM1, GASK1B, GBA2, GBE1, GEMIN8, GET4, GFOD1, GIMAP6, GK5, GLMN, GMIP, GNAL, GNAQ, GPBP1L1, GPC1, GPN1, GPN3, GPR27, GPR63, GPX2, GRK5, GTF2IRD1, GUCD1, HAS2, HDAC3, HDAC5, HDDC3, HECW1, HES5, HEY1, HGH1, HIF1AN, HIF3A, HMBOX1, HMCES, HMGA1, HMGCS1, HMGN3, HOXD10, HOXD9, HSF2BP, HSPG2, HTT, HUNK, ID2, ID4, IFT25, IGFBP3, IKZF1, ING4, INTS12, IP6K3, IPO7, IPO8, IRS1, ISYNA1, ITCH, ITGB4, ITPR2, ITPRID2, JMY, JPH3, JPH4, KAT7, KCNN2, KCNU1, KCTD15, KCTD9, KDM4B, KDM5C, KHNYN, KIF17, KIF26A, KIF2C, KIF3A, KIFC2, KLF11, KLF12, KLF6, KLF9, KLHDC10, KLHL7, KLRB1, KMT5A, KPNA1, KPNA2, KPNA3, LAS1L, LCMT1, LDB1, LDB3, LETM2, LIG4, LIMD1, LRMDA, LRRC58, LUZP2, LYPLA1, LYPLA2, MAFB, MAGEC2, MAP2K7, MAP3K10, MAP3K14, MAP3K6, MAPK7, MAPKAP1, MATCAP2, MBTD1, MED8, MEI1, MEN1, MEX3B, MFAP1, MGMT, MICAL3, MIIP, MIOS, MIXL1, MLIP, MLST8, MMACHC, MNMIP1, MNS1, MORN2, MPHOSPH9, MPP3, MR1, MRTFA, MST1R, MTCL3, MTFMT, MTMR3, MTRR, MYPN, N4BP2, NAB2, NABP2, NAE1, NANOS1, NARS2, NCAPD2, NCOA1, NCOA3, NCOR1, NDC80, NECAB1, NEDD9, NET1, NFATC3, NFE2L1, NFE2L2, NFX1, NHP2, NLRP1, NLRP10, NMRK2, NOL3, NR3C1, NRBF2, NRIP2, NRK, NSD1, NTMT1, NUP35, OASL, OAZ3, OGG1, OGT, OLR1, OTUB1, OVOL2, PARM1, PARP8, PAX5, PAXBP1, PCBP2, PCDHA4, PCMTD1, PDE8B, PDHX, PDLIM5, PDP1, PEF1, PGF, PGM3, PHF20L1, PHKA2, PHLDB3, PIH1D2, PIK3AP1, PIK3C2B, PIMREG, PITPNC1, PKIG, PKN1, PKN2, PKNOX1, PLEKHA5, PLEKHG3, PLEKHO2, PLPPR3, PMM2, PMS2, PNISR, PNPO, PNRC2, POLA2, POLD1, POLQ, POLR2C, POLR2I, POLR2J, POLR2J2, POLR2K, PPARGC1B, PPIL6, PPIP5K1, PPL, PPM1F, PPP1CA, PPP1CB, PPP2R1B, PPP2R5C, PPP2R5D, PPP3CA, PPP4C, PRDM14, PRKAA1, PRKD2, PRKRIP1, PRODH2, PROX1, PRPSAP2, PRR3, PRR7, PRRX1, PSMA6, PSMC3IP, PSMC6, PSMD1, PSMD13, PSMD3, PSMD4, PTAFR, PTK6, PTPN11, PURG, PYCARD, PYCR3, QTRT2, R3HDM1, R3HDM4, RAB3GAP1, RAB8A, RAC1, RACK1, RAD23B, RAD51AP1, RAD51C, RALGPS2, RANBP9, RARA, RASD1, RASSF2, RBM14-RBM4, RBM4, RBM41, RBM4B, RBP1, RCC1L, RCHY1, RELB, RELCH, RFX2, RFXANK, RGMA, RGS10, RILPL1, RIMS4, RLBP1, RNASE1, RNASEH2A, RNASEH2B, RNF111, RNF113A, RNF126, RNF13, RNF146, RNF166, RNF187, RNPEPL1, ROBO2, RP9, RPP14, RPRD1B, RPS6KA4, RPTOR, RRAD, RRAS2, RRM2B, RSBN1L, RTL3, RUBCN, RUNDC1, RUVBL1, RUVBL2, RXRA, SALL1, SAP130, SAXO2, SCAF1, SCAND1, SCN4A, SCOC, SCRIB, SDCBP, SEC14L1, SENP7, SEPTIN5, SERTAD4, SESN3, SFSWAP, SGMS1, SGO1, SH3BP5L, SH3PXD2B, SHLD2, SHMT1, SHTN1, SIN3B, SKAP2, SKIC3, SKIC8, SKP1, SLC19A3, SLC38A7, SLC39A10, SLC66A2, SLC8A1, SLC9A1, SLFN11, SMAD1, SMAD4, SMAD7, SMAD9, SMAGP, SMG8, SMIM26, SNIP1, SNRNP25, SNRNP27, SNRNP48, SNX27, SOCS5, SOCS6, SOX17, SOX3, SP110, SPATA12, SPATA13, SPATA24, SPI1, SPIN2A, SPIN2B, SPINK13, SPIRE1, SPPL2B, SPR, SPRED2, SPRED3, SRCAP, SREBF2, SRSF2, SRSF8, STAC, STAC3, STAMBP, STAP1, STK11, STK16, STK26, STOX1, STPG4, STT3A, STUB1, STX2, SUSD6, SV2C, SYMPK, SYNPO, SYNPO2L, SYTL2, SZRD1, TAB3, TADA1, TAF7L, TALDO1, TARS2, TBC1D9B, TBP, TC2N, TCEAL5, TCF20, TCF4, TCF7L1, TCF7L2, TCIM, TDG, TESC, TET3, TGS1, THBS2, THOC7, THTPA, TIAM1, TIFA, TIRAP, TJP2, TKFC, TLNRD1, TMC5, TMEM183A, TMEM260, TMEM41A, TMEM45B, TMEM59L, TMEM98, TMPRSS2, TMPRSS4, TMUB1, TNFAIP2, TNFSF15, TNIP1, TNNT1, TOX3, TRAK2, TRIM26, TRIM29, TRIM56, TRIM8, TRIP13, TRMO, TRPM4, TRPM7, TSPAN1, TSPAN15, TSPAN8, TTC31, TUBGCP2, TXNDC2, TYSND1, UBE2L3, UBE2L5, UBE3A, UBL7, UBQLN1, UBR2, UCHL3, UEVLD, UGT3A2, UHRF2, UPF3B, UPK3B, UQCC1, UQCC3, UROD, USP21, USP39, UTRN, VHL, VTA1, WBP2, WBP4, WDR26, WEE2, WRAP53, XPO6, YAP1, YEATS2, YOD1, YTHDF3, ZBED3, ZBTB48, ZBTB49, ZC3H13, ZC3H6, ZDBF2, ZFAND5, ZFP28, ZFP3, ZFPM1, ZHX1-C8orf76, ZHX2, ZIC5, ZIM2, ZKSCAN2, ZNF114, ZNF195, ZNF227, ZNF260, ZNF280D, ZNF281, ZNF282, ZNF292, ZNF30, ZNF304, ZNF337, ZNF341, ZNF407, ZNF414, ZNF436, ZNF438, ZNF445, ZNF487, ZNF497, ZNF500, ZNF510, ZNF518B, ZNF543, ZNF557, ZNF560, ZNF567, ZNF605, ZNF619, ZNF641, ZNF646, ZNF652, ZNF76, ZNF789, ZNF79, ZNF829, ZNF90, ZRANB1, ZSCAN26

Column: pcbi.1007348.s008.xlsx-All_Cluster_Identities-C
Caption: terms. Full lists of the proteins in each cluster are available as part of **S1 Data**  Full lists of the proteins in each cluster.(XLSX)  Click here for additional data file
Genes (135): ADPRH, AHCTF1, AK9, AMPD3, ARL6IP6, ATP6V1B1, BCL2, BTNL9, C2orf68, C6orf141, CACNA1D, CASC3, CCDC34, CCDC71, CCDC77, CIMIP2C, CLK1, CPNE1, CREB3L4, CXXC4, CYB5D2, CYP2B6, DDOST, DHX37, DNAH3, DNAJB2, DTX2, DUSP2, EMD, EPGN, FAM135B, FRAT2, FZR1, GPR37, GTF3C3, H1-4, HAND1, HES3, HOXA7, HS6ST3, INPP4A, JPT1, KCNC1, KIAA0930, KIAA1586, KLHDC2, KLHL18, LARS2, LBR, LEMD2, LMNB1, LMNB2, LRR1, METRN, MINDY3, MRPS15, MRTO4, MTBP, NEK1, NHSL1, NOPCHAP1, NSUN3, NUP133, NUP153, NUP155, NUP62, PCSK7, POFUT4, POM121, POM121C, POMZP3, QRICH2, RABAC1, RADIL, RAMP1, RANGAP1, RBMX2, REPIN1, RGPD1, RGPD2, RGPD3, RGPD4, RGPD5, RGPD6, RGPD8, RIF1, RNF6, SCAI, SEC11A, SEC11C, SELENOP, SIX2, SLA, SLC75A1, SMIM13, SMOX, SMPD4, SNAPC4, SNUPN, SSPN, SULT1E1, SUMO1, SUN1, SUN2, SYNE2, SYNE3, TAF3, TBC1D19, TCHHL1, TIGD3, TMEM175, TMEM201, TMEM255A, TMEM47, TMPO, TMX4, TOR1A, TOR1AIP1, TPR, TRAPPC11, TRIB3, TRPM2, TTLL2, TXNL4A, UPK3A, ZBTB1, ZC3H12C, ZC3HC1, ZCCHC14, ZNF124, ZNF213, ZNF224, ZNF442, ZNF665, ZNF749

Column: pcbi.1007348.s008.xlsx-All_Cluster_Identities-D
Caption: terms. Full lists of the proteins in each cluster are available as part of **S1 Data**  Full lists of the proteins in each cluster.(XLSX)  Click here for additional data file
Genes (625): ABHD14B, ACSL3, ACTL6B, ACTR10, ACVR1, ADAMTS12, ADTRP, AEN, AGER, AGPS, AGTPBP1, AKAP8L, ANKRD18A, ANKRD18B, ANKRD30B, ANKRD49, ANKS6, APEX2, APTX, ARAF, ARHGAP42, ARL9, ARMC9, ARPP21, ARRDC1, ASXL1, ATAD1, ATF6B, ATP13A3, ATPSCKMT, ATXN3, ATXN7L2, BAHCC1, BATF2, BEND7, BLCAP, BLMH, BLTP2, BMAL2, BMP7, BMS1, BOP1, BORCS7, BPGM, BRF2, BRIX1, BTBD10, BTBD16, BUD23, BYSL, C12orf43, C14orf39, C18orf21, C19orf53, C1D, C1orf210, C2orf81, CA13, CAB39, CASP8AP2, CATSPERG, CC2D2B, CCDC12, CCDC136, CCDC137, CCDC148, CCDC32, CCDC59, CCDC7, CCDC86, CCDC92, CDC34, CDCA8, CDK5RAP1, CDKN2A, CEACAM19, CENPH, CEP85, CERCAM, CERS5, CFAP276, CFAP97, CHD1, CHD2, CHD5, CHLSN, CLIC5, CMSS1, COL2A1, COQ5, CPN1, CPS1, CRBN, CRIP2, CRIPT, CSRNP3, CSTB, CSTPP1, CUZD1, CYB5D1, CYTH1, DAXX, DBNDD1, DCAF1, DCXR, DDX10, DDX18, DDX21, DDX23, DDX27, DDX31, DDX41, DDX47, DDX50, DDX55, DEGS2, DENND4A, DEPDC7, DEXI, DFFB, DHX33, DHX38, DIMT1, DKC1, DLG3, DMXL1, DNAJA2, DNTTIP2, DOCK11, DOCK4, DOLK, DPH6, DPPA4, DRC11, DSTYK, DTWD1, DTX3, DUSP1, DUX4, EBNA1BP2, EDN1, EEIG2, EFCAB7, EFHB, EIF3F, EIF3L, EIPR1, ELL2, EMG1, EMX1, EN1, ENSA, ERGIC2, ERICH2, ERLN, ESF1, ESX1, ETNPPL, ETV4, EXOC4, EXOSC10, EXOSC5, EXOSC9, FAM111A, FAM120C, FAM131A, FAM133A, FAM133B, FAM174C, FAM193B, FAM32A, FAM3A, FBL, FBLL1, FBXW11, FEZ2, FGFR1, FHIP2A, FKBP15, FOXI1, FOXM1, FOXO4, FPR1, FSAF1, FTSJ3, GAS2, GDE1, GINM1, GJC1, GLCCI1, GNL2, GNL3, GPALPP1, GPATCH4, GPR157, GPRIN3, GPX7, GRAMD2A, GRWD1, GTF2E1, GTF3C1, GTPBP4, GTSF1L, GYG2, HDDC2, HDHD3, HEATR1, HELZ, HERPUD2, HES6, HEY2, HINT3, HMGA2, HMGXB3, HS1BP3, IDH3G, IFI16, IMP4, INO80C, INTS3, INTS4, IP6K1, IPCEF1, IPO11, IQGAP3, IQSEC1, IRX2, IRX5, ITPKC, JADE3, KANSL3, KAT6A, KBTBD2, KCNB2, KCNC4, KCNJ14, KCTD6, KDM2A, KDM4A, KIAA1143, KIAA1755, KIN, KLHDC4, KNOP1, KRCC1, KRI1, KRR1, L3MBTL3, LDOC1, LHFPL6, LHPP, LIAT1, LIN28B, LLPH, LRCH2, LRRC23, LRRC40, LRRN4, LRWD1, LURAP1L, LYAR, M1AP, MACROD2, MAGEH1, MAK16, MAOB, MAPK13, MAPKBP1, MAPT, MBD4, MCEE, MCOLN3, MED12L, MEOX1, METTL25B, METTL5, MIF4GD, MKI67, MNDA, MOB1A, MOB1B, MOB2, MORF4L1, MPHOSPH10, MPND, MPPED2, MRPL4, MRPL53, MSX2, MTCL2, MTUS1, MUS81, MXD3, MXRA8, MYBBP1A, MYBPH, MYCN, MYL5, MYRFL, NACC2, NAT10, NCKAP5, NCOA4, NDUFB1, NEFH, NFKBIE, NFKBIZ, NGDN, NHEJ1, NIFK, NIN, NKIRAS2, NKRF, NOC2L, NOC3L, NOC4L, NOL10, NOL12, NOL7, NOL8, NOL9, NOLC1, NOM1, NOP14, NOP16, NOP2, NOP53, NOP56, NOP58, NOVA1, NPM2, NPM3, NPR1, NRIP1, NSMAF, NSUN5, NTRK3, NUB1, NUCLEOLIN, NUDT8, NVL, OLFM1, ORC4, OSCP1, OSMR, P2RX6, PAPSS1, PAQR6, PARP10, PAX2, PCDH1, PCDHAC1, PCGF5, PCID2, PDCD11, PDGFRL, PDK1, PDK3, PDZD8, PELI3, PELO, PELP1, PES1, PFKL, PGRMC1, PHF7, PIGO, PIN4, PITX1, PLA2G2A, PLEK, PLOD2, PLPP4, PNKP, PNN, PNO1, POLD4, POLR1E, POLR1F, POLR1G, POLR2D, POLR2F, POP1, PPCS, PPIG, PPIL1, PPM1E, PPP1R7, PRDM1, PRDM5, PRMT6, PROB1, PRPF18, PRRG2, PRSS12, PTMS, PUM3, PWP1, PWP2, RAD51, RBBP5, RBBP6, RBIS, RBM19, RBM28, RBM34, RBMS2, RCL1, RESF1, RETSAT, REV3L, REXO4, RGS19, RHOJ, RIMKLA, RIOX1, RMI2, RMP64, RNF115, RNF144B, RNFT1, RPAIN, RPF1, RPF2, RPL18A, RPL22, RPL22L1, RPL4, RPL7A, RPP30, RPP38, RPS19BP1, RPS3A, RRN3, RRP1, RRP15, RRP1B, RRP7A, RRP8, RRS1, RSL1D1, RSL24D1, RSPH14, RTKN, SC5D, SDAD1, SDHA, SELENOF, SELENOH, SENP3, SERPINB13, SERTAD3, SETD2, SETD7, SETMAR, SFRP1, SGF29, SH3TC1, SIGIRR, SIPA1, SIRT2, SIRT7, SKI, SLBP, SLC10A7, SLC34A1, SLC67A2, SLC6A15, SLC6A17, SLC6A19, SLC7A10, SMAD2, SMC2, SMC4, SMG6, SMKR1, SNORC, SNRNP35, SNRPN, SNX15, SNX7, SOX7, SP5, SPANXN2, SPANXN3, SPATA17, SPATA2, SPATS2L, SPC24, SPDEF, SPON1, SPTY2D1, SRARP, SREK1IP1, SRFBP1, SRP14, SS18L2, SSX1, SSX2, SSX2B, SSX3, SSX4, SSX4B, SSX5, SSX7, STEEP1, STX3, SUCO, SUPT20H, SURF2, SURF6, SUZ12, SYCE3, SYDE2, TAB1, TAX1BP3, TBL3, TCF3, TCOF1, TENM2, TERF1, TFF3, THNSL1, TLCD4, TMA16, TMA7, TMEM151A, TMEM217, TMEM35B, TMEM50B, TNFAIP1, TNPO2, TOR1B, TPGS2, TPP2, TRA2A, TRDMT1, TRIM52, TRIP12, TRMT10A, TRMT6, TRO, TSPYL1, TSR2, TSSK3, TTLL1, TYW1, TYW1B, UBAP2L, UBE2M, UBE2R2, UBE2T, UBE2W, UBFD1, UBLCP1, UBTF, UBXN11, UFC1, UNK, URB1, URB2, USP36, USP37, USP46, UTP14A, UTP14C, UTP18, UTP20, UTP3, UTP6, VEPH1, VGLL4, VMP1, WDCP, WDR3, WDR33, WDR36, WDR45, WDR55, WDR82, WDSUB1, WEE1, XRN2, YBX2, YY1AP1, ZCCHC10, ZCCHC7, ZDHHC14, ZDHHC15, ZEB2, ZFAND2B, ZFP41, ZNF142, ZNF146, ZNF16, ZNF160, ZNF169, ZNF286A, ZNF354A, ZNF397, ZNF398, ZNF483, ZNF507, ZNF519, ZNF572, ZNF583, ZNF593, ZNF596, ZNF597, ZNF668, ZNF689, ZNF71, ZNF713, ZNF771, ZNF790, ZNF793, ZNF800, ZNF816, ZNF837, ZNF853, ZNF860, ZNF865, ZSCAN1, ZXDC, ZZZ3

Column: pcbi.1007348.s008.xlsx-All_Cluster_Identities-D1
Caption: terms. Full lists of the proteins in each cluster are available as part of **S1 Data**  Full lists of the proteins in each cluster.(XLSX)  Click here for additional data file
Genes (121): ACSL3, ACTR10, AGER, ARMC9, ATXN7L2, BATF2, BRF2, BRIX1, BTBD16, C12orf43, C1orf210, CC2D2B, CCDC137, CEACAM19, COQ5, CRBN, DDX18, DDX21, DDX31, DDX50, DENND4A, DNTTIP2, DOCK11, DPH6, EBNA1BP2, EIF3F, EXOSC5, FAM131A, FBXW11, FTSJ3, GJC1, GNL2, GNL3, GPALPP1, GPATCH4, GPX7, GTPBP4, HEATR1, HERPUD2, INO80C, INTS4, KCNJ14, KIAA1755, KNOP1, KRI1, KRR1, LHFPL6, LLPH, LRRC40, M1AP, MAK16, MED12L, MEOX1, METTL5, MPHOSPH10, MPND, MRPL53, NACC2, NAT10, NIFK, NIN, NOC2L, NOC3L, NOC4L, NOL10, NOL12, NOL7, NOL8, NOP16, NOP2, NOP53, NVL, PARP10, PAX2, PCGF5, PES1, PFKL, PLPP4, RBM19, RBM34, RIOX1, RPF1, RPP38, RRN3, RRP1, RRS1, RSL1D1, SELENOF, SERTAD3, SETMAR, SGF29, SLC67A2, SLC6A15, SNRNP35, SP5, SPATA2, SREK1IP1, SRFBP1, SUPT20H, SURF6, TBL3, TENM2, TPGS2, TRIM52, TTLL1, UTP14A, UTP14C, UTP3, UTP6, WDR82, WEE1, YBX2, ZDHHC14, ZNF483, ZNF519, ZNF713, ZNF816, ZNF837, ZNF853, ZNF860, ZNF865
